Paper: PMC10243573
Source: Rummagene, which extracts columns of genes from supplementary tables. Genes are given as human symbols even where the study used another organism, and not in the table's order.

Column: 10.1177_25152564211052392.pdf-1-EIF2AK3
Genes (9): COPG2, FLNA, HSPA5, KRT16, KTN1, MRE11, RANBP2, RUVBL1, TMPO

Column: 10.1177_25152564211052392.pdf-3-Unnamed_1
Genes (9): CTTN, EPRS1, GCN1, LBR, SND1, TAGLN2, UBXN4, VAPA, ZC3HAV1

Column: 10.1177_25152564211052392.pdf-5-Unnamed_1
Genes (10): AHCTF1, AHNAK, ATP1A1, CKAP4, CORO1B, EIF5, H1-5, MRTFB, PDIA4, SFPQ

Column: 10.1177_25152564211052392.pdf-7-Unnamed_2
Genes (9): CCDC47, CDKAL1, EIF4B, EIF4G2, HSP90B1, PAICS, PFN1, RACK1, TOR1AIP1

Column: 10.1177_25152564211052392.pdf-8-Unnamed_1
Genes (10): AFDN, ATP2A2, CHD4, CKAP5, CRK, EIF4G1, NPM1, PCNP, PGRMC2, PRDX4

Column: 10.1177_25152564211052392.pdf-10-Unnamed_2
Genes (10): ALDH3A2, CKB, CSDE1, DSP, RABL3, RANGAP1, RCC1, STX5, UBA1, YKT6

Column: 10.1177_25152564211052392.pdf-11-Unnamed_1
Genes (10): CAD, HDLBP, LRRC59, MAP4, PHGDH, PPIA, SYAP1, TAF15, VAPB, WWOX

Column: 10.1177_25152564211052392.pdf-13-Unnamed_1
Genes (10): CLTC, EIF5B, EMD, EPB41L3, JPH1, PRDX3, RPS3, SF3B3, STIM1, VDAC2

Column: 10.1177_25152564211052392.pdf-15-NUDC
Genes (9): CCT6A, CLCC1, CLINT1, DHX15, DYNC1H1, EIF2A, JUP, KHSRP, MKI67

Column: 10.1177_25152564211052392.pdf-17-Unnamed_1
Genes (9): CLIC1, EPB41, HNRNPD, PABPC1, RPL15, SRP54, SRP68, STT3B, SUGT1

Column: 10.1177_25152564211052392.pdf-19-CCT5
Genes (10): EBNA1BP2, ESYT1, MTHFD1, PSIP1, RANBP3, RBM26, RCC2, RPL10, SLTM, VDAC3

Column: 10.1177_25152564211052392.pdf-21-Unnamed_1
Genes (9): CHORDC1, DDX39A, EIF3D, HNRNPH3, HSD17B4, JPT2, PDLIM5, PTPN1, SNRNP200

Column: 10.1177_25152564211052392.pdf-23-Unnamed_2
Genes (9): AHSA1, AMOT, ASNS, COPA, DVL2, NAT10, PRMT5, RPL38, VCP

Column: 10.1177_25152564211052392.pdf-24-DDRGK1
Genes (10): CCT8, CNN3, EIF4A1, FASN, HNRNPL, MTDH, PCBP1, RPS27A, SERBP1, SNAP29

Column: 10.1177_25152564211052392.pdf-26-Unnamed_1
Genes (10): ALDOA, DSG1, HNRNPA3, HNRNPH1, RAN, RPL12, RPL3, RPS2, SLC25A5, SREK1

Column: 10.1177_25152564211052392.pdf-28-Unnamed_1
Genes (10): DCD, DDX46, GAPDH, HNRNPM, PRPF40A, RBM39, RPS15A, RPS16, SRSF7, TCP1

Column: 10.1177_25152564211052392.pdf-30-Unnamed_1
Genes (10): ARL6IP4, CFL1, DDX21, FLG2, FN1, FUS, HNRNPAB, PRDX2, PRPF8, TUFM

Column: 10.1177_25152564211052392.pdf-34-Unnamed_1
Genes (10): ACLY, DDX3X, DHX9, GSTP1, HMGN1, ILF3, NKAPD1, RPL4, RPL7A, RPL8

Column: 10.1177_25152564211052392.pdf-36-PRDX1
Genes (11): ALB, ALYREF, EEF1G, H1-10, LDHB, NONO, RP9, RPL13, RPS14, RPS3A, VIM

Column: 10.1177_25152564211052392.pdf-38-Unnamed_1
Genes (10): ATP5F1A, FAU, HNRNPK, HSP90AA1, HSP90AB1, PKM, PRSS1, RPL10A, SCAF1, TOP1

Column: 10.1177_25152564211052392.pdf-40-RPL7
Genes (10): DDX17, EEF2, LDHA, LLPH, RBBP6, RPL5, RPS8, RRP1B, TUBA1B, TUBB

Column: 10.1177_25152564211052392.pdf-44-Unnamed_1
Genes (10): GPATCH4, H2BC12, H3C1, HNRNPA1, KRT17, LARP7, NKAP, RPL23A, RPL6, TAF3

Column: 10.1177_25152564211052392.pdf-46-Unnamed_2
Genes (10): EEF1A1, GNL3, HNRNPC, HNRNPU, HRNR, NOP56, PARP1, SRRM2, SRSF11, U2SURP

Column: 10.1177_25152564211052392.pdf-47-Unnamed_2
Genes (12): ACTB, C1orf35, H1-0, KRT14, KRT5, KRT6A, MCCC1, RPL29, SON, TCOF1, TTF1, ZCCHC17

Column: 10.1177_25152564211052392.pdf-48-Unnamed_2
Genes (10): ACACA, ARGLU1, H1-2, H1-4, KNOP1, KRT1, KRT10, KRT2, KRT9, LYAR
